Paper: PMC12120788
Gene lists read by software from the paper's tables and supplementary files (Rummagene). Names were converted to human gene symbols, whatever the organism studied; row order is not kept.

Column: ADVS-12-2413432-s002.xlsx-Sheet1-Supplementary_Table_S1_The_primers_used_for_qRT-PCR_analysis_in_this_investigation
Genes (18): ACTA2, ACTB, APOE, CCL2, CCN2, CD163, CD80, CD86, CXCL12, DEFB1, EDN2, EGFR, IL6, ISG15, LY96, PPY, PRAP1, TREM2

Column: ADVS-12-2413432-s003.xlsx-Sheet1-Supplementary_Table_S2_The_oligonucleotides_employed_for_plasmid_construction_in_this_study
Genes (9): APOE, DEFB1, EDN2, EGFR, ISG15, LY96, PPY, PRAP1, TREM2
